Paper: PMC13507783
Source: Rummagene, which extracts columns of genes from supplementary tables. Genes are given as human symbols even where the study used another organism, and not in the table's order.

Column: v1.xml-Table_1-Groups
Genes (7): BAG6, C6orf47, CLIC1, GPANK1, MSH5, PODXL2, PRB3
